Paper: PMC8353812
Source: Rummagene, which extracts columns of genes from supplementary tables. Genes are given as human symbols even where the study used another organism, and not in the table's order.

Column: 12863_2021_Article_980.nxml--Gene_Symbol
Caption: was no clear clustering of samples by parity. After multiple testing correction, we identified 1**6**  Twenty-five most significant DET associated with milk type x parity interaction. Significance was ranked using FDR-adjusted P-valueAHCYL1LOC100621677GRB10PORANXA7PCM1EXOC4ADIRFEHBP1LMNTD1PTP4A2RRBP1PUF60WWTR1SELENOTPDCLGPS1SCRN1EIF5GPAMNRIP1TXNRD1LOC102158401STARD13
Genes (22): ACSL3, CILK1, CSN1S1, CSN2, CSN3, DIABLO, EEF1A1, EEF2, FABP3, FASN, LALBA, MT-CYB, NEMF, PAEP, PDE4D, PIGR, PLIN2, POLE2, RPL4, RPLP0, TPT1, XDH

Column: 12863_2021_Article_980.nxml--Gene
Genes (22): ADIRF, AHCYL1, ANXA7, EHBP1, EIF5, EXOC4, GPAM, GPS1, GRB10, LMNTD1, NRIP1, PCM1, PDCL, POR, PTP4A2, PUF60, RRBP1, SCRN1, SELENOT, STARD13, TXNRD1, WWTR1

Column: 12863_2021_980_MOESM12_ESM.xlsx-Reg_of_Immune_Sys_Proc-Regulation_of_Immune_System_Process
Caption: significantly enriched in the DEG for the milk type main effect (Tables S11 and S**12**)  Additional file 12: Table S12. Milk type DEG associated with various immune response GO terms. GO terms are given in separate tabs. DEG associated with the GO term and their log2 fold changes (milk vs colostrum) are shown
Genes (98): ACE, ADORA2A, APOE, AQP3, AXL, BMX, BTK, BTN1A1, C1QA, C1QB, C1QC, C2, C4A, C5, C8G, CACNB3, CAMK1D, CCDC88B, CD177, CD200R1, CD320, CD36, CFB, CFP, CSF3, CTSC, CX3CL1, CXCL14, DCSTAMP, EDNRA, EPHB4, F2RL1, FCN2, FOXP3, FYN, GAS6, GATA3, GPR137B, HLX, HTRA1, IFNA1, IL27RA, INPP5D, ITGA2B, ITGB3, JAK3, KAT7, KCNN4, KITLG, KLF10, LAT, LGALS3, LOX, MAFB, MASP2, MFHAS1, MMP2, MMP8, MMP9, MYB, NFATC2, NLRX1, NRARP, OCSTAMP, PCBP2, PIGR, PLVAP, PRKCA, PRKCB, PTPN22, RAB7B, RASAL3, RFTN1, RGCC, S100A14, SART1, SCIMP, SCIN, SETD1A, SLC11A1, SLC46A2, SLC9B2, SOX12, SPINK5, TAL1, TEK, TICAM1, TLR6, TMEM178A, TMEM64, TNFRSF1B, TNFSF11, TREM2, TSPAN32, UBASH3B, VAV3, ZFP36L2, ZMIZ1

Column: 12863_2021_980_MOESM12_ESM.xlsx-Humoral_Immune_Response-Humoral_Immune_Response
Genes (20): ADM, C1QA, C1QB, C1QC, C2, C4A, C5, C8G, CCL22, CFB, CFP, CXCL14, FCN2, GATA3, IFNA1, KRT6A, LGALS3, MASP2, RGCC, SPINK5

Column: 12863_2021_980_MOESM12_ESM.xlsx-Immune_System_Response-Immune_System_Response
Genes (144): ACE, ADGRG3, ADM, ADORA2A, AHCY, ANK1, APOE, AQP3, AXL, BACH2, BCL2L11, BMX, BPIFB1, BTK, BTN1A1, C1QA, C1QB, C1QC, C2, C4A, C5, C8G, CACNB3, CAMK1D, CCDC88B, CCL22, CCN4, CD177, CD200R1, CD300C, CD320, CD36, CFB, CFP, CH25H, CHST3, CPLX2, CSF3, CTSC, CX3CL1, CXCL14, DAPK1, DCSTAMP, EBP, EDNRA, EDNRB, EPHB4, F2RL1, FCN2, FGFR2, FOXP3, FST, FYN, GAS6, GATA3, GPR137B, GPR15, HECTD1, HLX, HTRA1, IFNA1, IL27RA, INPP5D, ITGA2B, ITGA9, ITGB3, JAK3, KAT7, KCNN4, KITLG, KLF10, KRT6A, LAT, LGALS3, LOX, LYL1, MAFB, MARCO, MASP2, MFHAS1, MMP2, MMP8, MMP9, MPEG1, MRC1, MYB, NFATC2, NLRP12, NLRX1, NRARP, NRROS, OCSTAMP, PCBP2, PDPN, PIGR, PLVAP, PMP22, PRKCA, PRKCB, PRKX, PSME1, PTPN22, PTPRO, RAB3B, RAB7B, RASAL3, RFTN1, RGCC, RHAG, S100A14, S100A8, SART1, SCIMP, SCIN, SETD1A, SIPA1L3, SLC11A1, SLC46A2, SLC9B2, SOX12, SOX6, SPINK5, TAL1, TBKBP1, TBX1, TEK, TICAM1, TLR6, TMEM106A, TMEM178A, TMEM64, TNFRSF1B, TNFSF10, TNFSF11, TREM2, TRIM10, TRIM14, TSPAN32, UBASH3B, VAV3, VIM, WNT4, ZFP36L2, ZMIZ1

Column: 12863_2021_980_MOESM12_ESM.xlsx-Activation_of_Immune_Response-Activation_of_Immune_Response
Genes (25): BMX, BTN1A1, C1QA, C1QB, C1QC, C2, C4A, C5, C8G, CACNB3, CFB, CFP, FCN2, FOXP3, FYN, GATA3, KCNN4, LGALS3, MASP2, NFATC2, PRKCB, PTPN22, RFTN1, RGCC, VAV3

Column: 12863_2021_980_MOESM12_ESM.xlsx-Hum_Imm_Res_Circ_Immunoglob-Humoral_Immune_Response_Mediated_by_Circulating_Immunoglobulin
Genes (7): C1QA, C1QB, C1QC, C2, C5, C8G, MASP2

Column: 12863_2021_980_MOESM12_ESM.xlsx-Reg_Myel_Leuk_Diff-Regulation_of_Myeloid_Leukocyte_Differentiation
Genes (17): C1QC, DCSTAMP, GPR137B, INPP5D, ITGB3, KITLG, KLF10, MAFB, OCSTAMP, PRKCA, SLC9B2, TAL1, TMEM178A, TMEM64, TNFSF11, TREM2, UBASH3B

Column: 12863_2021_980_MOESM12_ESM.xlsx-Reg_Leuk_Diff-Regulation_of_Leukocyte_Differentiation
Genes (30): AXL, C1QC, DCSTAMP, FOXP3, GAS6, GATA3, GPR137B, HLX, INPP5D, ITGB3, JAK3, KITLG, KLF10, MAFB, MYB, NRARP, OCSTAMP, PRKCA, SART1, SLC46A2, SLC9B2, SOX12, TAL1, TMEM178A, TMEM64, TNFSF11, TREM2, UBASH3B, ZFP36L2, ZMIZ1

Column: 12863_2021_980_MOESM12_ESM.xlsx-Pos_Reg_Leuk_Diff-Positive_Regulation_of_Leukocyte_Differentiation
Genes (20): AXL, DCSTAMP, FOXP3, GAS6, GATA3, HLX, INPP5D, ITGB3, KITLG, KLF10, MYB, OCSTAMP, PRKCA, SART1, SLC9B2, SOX12, TMEM64, TNFSF11, TREM2, ZMIZ1

Column: 12863_2021_980_MOESM12_ESM.xlsx-Leukocyte_Migration-Leukocyte_Migration
Genes (31): C5, CAMK1D, CCL22, CD177, CD200R1, CH25H, CX3CL1, CXCL14, EDNRA, EDNRB, F2RL1, GAS6, GATA3, GPR15, IL27RA, ITGA2B, ITGA9, ITGB3, KITLG, LGALS3, MMP9, NLRP12, PLVAP, PRKCA, PTPN22, PTPRO, S100A14, S100A8, TNFSF11, TREM2, VAV3

Column: 12863_2021_980_MOESM12_ESM.xlsx-Int-6_Prod-Interleukin-6_Production
Genes (18): ARRB1, CD200R1, CD36, F2RL1, FOXP3, GAS6, IL27RA, INPP5D, MMP8, NLRP12, NLRX1, PTPN22, RAB7B, SCIMP, TICAM1, TLR6, TMEM106A, TREM2

Column: 12863_2021_980_MOESM12_ESM.xlsx-Reg_Int-6_Prod-Regulation_of_Interleukin-6_Production
Genes (17): ARRB1, CD200R1, CD36, F2RL1, FOXP3, GAS6, IL27RA, INPP5D, MMP8, NLRP12, NLRX1, PTPN22, RAB7B, SCIMP, TICAM1, TLR6, TREM2

Column: 12863_2021_980_MOESM12_ESM.xlsx-Neg_Reg_Int-6_Prod-Negative_Regulation_of_Interleukin-6_Production
Genes (9): ARRB1, CD200R1, FOXP3, GAS6, IL27RA, INPP5D, NLRP12, NLRX1, PTPN22

Column: 12863_2021_980_MOESM12_ESM.xlsx-Cytokine_Secretion-Cytokine_Secretion
Genes (16): BTN1A1, C5, CCN4, CD36, CIDEA, CX3CL1, F2RL1, FOXP3, IL21R, IL27RA, MMP8, NLRP12, RGCC, TLR6, TMEM106A, TNFRSF1B
